Paper: PMC9283050
Gene lists read by software from the paper's tables and supplementary files (Rummagene). Names were converted to human gene symbols, whatever the organism studied; row order is not kept.

Column: ECAM2022-2762595.nxml--Id
Caption: analysis selected ELF3, AURKA, and ADH7 from 20 genes based on p < 0.2 (**Table 1**)  Univariate Cox regression analysis of 20 glycolysis-related DEGs in TCGA-training setADH1BADH1CADH7AGRNALDH3A1ALDH9A1ARTNAURKACAPN5CDK1CENPACHPFCHST2COL5A1DDIT4ELF3ENO2ENO3EXT1FBP2
Genes (20): DDIT4 ADH1C ENO3 ADH1B ALDH9A1 CHST2 ELF3 COL5A1 ALDH3A1 CHPF ENO2 EXT1 AGRN CDK1 FBP2 AURKA CENPA ARTN ADH7 CAPN5
